Paper: PMC10529557 (part 2 of 2)
Gene lists read by software from the paper's tables and supplementary files (Rummagene). Names were converted to human gene symbols, whatever the organism studied; row order is not kept.

Column: pone.0291311.s012.csv--Symbol
Caption: impacts on, SYNE3, HOXB1, and TRANK1 respectively, and with a deleterious effect on DCDC1 (**S6 Table**)  Consequences of SNPs associated with microbial translocation.(CSV)  Click here for additional data file
Genes (359): ABCB5, ABHD4, ABR, ADGRL3, ADGRV1, AGPAT3, AHDC1, AHNAK, AKAP11, AKIRIN2, ALDH1A2, ALMS1, ANK3, ANKRD10, ANKRD11, ANKRD42, ANKS1B, ARHGAP15, ARHGAP44, ARL13B, ARMC12, ARMC8, ARMH4, ARPP21, ASIC2, ATP8A2, ATXN10, AVEN, AXDND1, B4GALT4, BASP1, BBS9, BCAS4, BCL2L2-PABPN1, BCO1, BIVM, BIVM-ERCC5, BRMS1L, BRPF3, C17orf67, C1QTNF7, C4orf46, C9orf153, CA5A, CACNA2D1, CACNA2D3, CADPS, CALD1, CAMTA1, CAND2, CAP2, CAPN13, CAPSL, CASZ1, CATSPERD, CCDC180, CCDC90B, CCNG2, CDH4, CDHR3, CDK15, CDK4, CELF2, CELF4, CEP20, CFAP61, CHRM3, CIDEC, CLDN14, CLPSL1, CNTN4, CNTN6, CNTNAP2, CNTNAP4, COL11A1, COL26A1, COL5A1, CORO2A, CPNE4, CREM, CRY2, CTNNA2, CTNNA3, CTSO, CUL2, CUX1, CYP26B1, CYTH4, DAB1, DCDC1, DCDC2, DGKB, DGLUCY, DHX15, DISP3, DLG2, DLGAP1, DLGAP3, DOCK8, DPP10, DSPP, DYNC1I1, DYSF, EFNB2, EIF2B5, EMID1, ENTREP2, EPB41L1, EPCAM, EPS8, ERCC5, ERLIN2, EVPL, FBXL17, FHIT, FIG4, FIGN, FMN2, FOXN3, FREM1, FRMD4A, FRMD6, FSTL4, GABRA2, GALNT18, GALNTL6, GCK, GCNT2, GFRAL, GLDC, GLI2, GLIS3, GNG12, GNG2, GNG5, GPR87, GRIK1, GRM5, GRXCR1, HACD2, HBE1, HBG2, HDAC7, HOXB1, HOXB2, HS2ST1, HS3ST4, HTR1E, IFNGR2, IL17RE, ILRUN, IPCEF1, IRAG1, IRF2BPL, ITGA6, ITGB3, ITPR2, JAGN1, KATNBL1, KAZN, KDM5B, KIAA0408, KIAA0513, KIAA1549, KIF16B, KIN, KLF12, KLRG2, KRT6A, LAMA1, LBP, LDLRAD4, LIN54, LINGO2, LRRK1, LRRN1, LSAMP, MACROD2, MCTP1, MCTP2, MED12L, MICOS10, MICOS10-NBL1, MKLN1, MMAA, MPPED2, MREG, MRPL13, MSH2, MTBP, MTCL3, MTUS1, MYH10, MYLK, MYO10, MYO3B, NDEL1, NDRG2, NEK9, NEO1, NFRKB, NKAIN3, NLRP13, NOS1AP, NPAS3, NPHS2, NQO2, NRXN1, NSMCE1, NT5E, NTM, NTNG1, NTRK3, NUBP1, NUDT7, NUFIP1, NXPH1, OPRM1, OXR1, P2RY12, PABPN1, PALM2AKAP2, PARVA, PDE3A, PDK1, PDZD2, PEX5L, PGGT1B, PHACTR3, PHGDH, PIK3C2G, PLD5, PLPPR5, PMPCA, POLR2M, PPHLN1, PPIB, PPM1L, PPP1R2, PRICKLE1, PRIMA1, PRKCA, PRKCB, PRKCE, PRKG1, PRKN, PTGS1, PTPN14, PTPRG, PTPRK, PTPRM, PTPRO, PWP2, RAD51B, RALGAPA1, RBFOX1, RBMS2, RCAN1, RGS7BP, RIPOR2, RNF150, ROBO2, ROR1, RPF1, RPS6KA2, RYR2, RYR3, SAMD13, SCOC, SEMA3A, SERPINA12, SERPINA5, SERPINB6, SFMBT2, SFRP1, SGCZ, SH2D3A, SH3TC2, SHOC1, SHQ1, SHROOM3, SLA2, SLC17A1, SLC17A3, SLC24A2, SLC27A6, SLC29A3, SLC2A9, SLC35E3, SLC38A1, SLC38A7, SLC39A11, SLC39A14, SLC7A1, SLC7A7, SLCO3A1, SLF1, SMAD3, SMG7, SNCAIP, SNTG2, SNX16, SORCS2, SPAG16, SPATA1, SPATA13, SPCS3, SPRED1, SRPK1, SSBP3, SSPN, STAC, STK4, STPG2, SUMF1, SVOP, SYNE1, SYNE3, SYNGR1, SYPL1, SYT2, TAFA4, TBC1D1, TEAD1, TENM2, THRB, THSD4, TMEM50B, TMTC1, TNS4, TPM4, TRANK1, TRAPPC10, TSPAN31, TTLL3, TVP23A, TXNDC16, UBXN11, UNC13C, UPB1, URB1, UTP23, VAX1, VIT, VPREB3, VPS8, VSTM1, WASHC5, WSCD1, XPNPEP1, ZBTB44, ZNF177, ZNF180, ZNF551, ZNF559, ZNF559-ZNF177, ZNF671, ZNF804B, ZNF827

Column: pone.0291311.s012.csv--Gene
Genes (360): ABCB5, ABHD4, ABR, ADGRL3, ADGRV1, AGPAT3, AHDC1, AHNAK, AKAP11, AKIRIN2, ALDH1A2, ALMS1, ANK3, ANKRD10, ANKRD11, ANKRD42, ANKS1B, ARHGAP15, ARHGAP44, ARL13B, ARMC12, ARMC8, ARMH4, ARPP21, ASIC2, ATP8A2, ATXN10, AVEN, AXDND1, B4GALT4, BASP1, BBS9, BCAS4, BCL2L2-PABPN1, BCO1, BIVM, BIVM-ERCC5, BRMS1L, BRPF3, C17orf67, C1QTNF7, C4orf46, C9orf153, CA5A, CACNA2D1, CACNA2D3, CADPS, CALD1, CAMTA1, CAND2, CAP2, CAPN13, CAPSL, CASZ1, CATSPERD, CCDC180, CCDC90B, CCNG2, CDH4, CDHR3, CDK15, CDK4, CELF2, CELF4, CEP20, CFAP61, CHRM3, CIDEC, CLDN14, CLPSL1, CNTN4, CNTN6, CNTNAP2, CNTNAP4, COL11A1, COL26A1, COL5A1, CORO2A, CPNE4, CREM, CRY2, CTNNA2, CTNNA3, CTSO, CUL2, CUX1, CYP26B1, CYTH4, DAB1, DCDC1, DCDC2, DGKB, DGLUCY, DHX15, DISP3, DLG2, DLGAP1, DLGAP3, DOCK8, DPP10, DSPP, DYNC1I1, DYSF, EFNB2, EIF2B5, EMID1, ENTREP2, EPB41L1, EPCAM, EPS8, ERCC5, ERLIN2, EVPL, FBXL17, FHIT, FIG4, FIGN, FMN2, FOXN3, FREM1, FRMD4A, FRMD6, FSTL4, GABRA2, GALNT18, GALNTL6, GCK, GCNT2, GFRAL, GLDC, GLI2, GLIS3, GNG12, GNG2, GNG5, GPR87, GRIK1, GRM5, GRXCR1, HACD2, HBE1, HBG2, HDAC7, HOXB1, HOXB2, HS2ST1, HS3ST4, HTR1E, IFNGR2, IL17RE, ILRUN, IPCEF1, IRAG1, IRF2BPL, ITGA6, ITGB3, ITPR2, JAGN1, KATNBL1, KAZN, KDM5B, KIAA0408, KIAA0513, KIAA1549, KIF16B, KIN, KLF12, KLRG2, KRT6A, LAMA1, LBP, LDLRAD4, LIN54, LINGO2, LRRK1, LRRN1, LSAMP, MACROD2, MARCHF1, MCTP1, MCTP2, MED12L, MICOS10, MKLN1, MMAA, MPPED2, MREG, MRPL13, MSH2, MTBP, MTCL3, MTUS1, MYH10, MYLK, MYO10, MYO3B, NDEL1, NDRG2, NEK9, NEO1, NFRKB, NKAIN3, NLRP13, NOS1AP, NPAS3, NPHS2, NQO2, NRXN1, NSMCE1, NT5E, NTM, NTNG1, NTRK3, NUBP1, NUDT7, NUFIP1, NXPH1, OPRM1, OR51B5, OXR1, P2RY12, PABPN1, PALM2AKAP2, PARVA, PDE3A, PDK1, PDZD2, PEX5L, PGGT1B, PHACTR3, PHGDH, PIK3C2G, PLD5, PLPPR5, PMPCA, POLR2M, PPHLN1, PPIB, PPM1L, PPP1R2, PRICKLE1, PRIMA1, PRKCA, PRKCB, PRKCE, PRKG1, PRKN, PTGS1, PTPN14, PTPRG, PTPRK, PTPRM, PTPRO, PWP2, RAD51B, RALGAPA1, RBFOX1, RBMS2, RCAN1, RGS7BP, RIPOR2, RNF150, ROBO2, ROR1, RPF1, RPS6KA2, RYR2, RYR3, SAMD13, SCOC, SEMA3A, SERPINA12, SERPINA5, SERPINB6, SFMBT2, SFRP1, SGCZ, SH2D3A, SH3TC2, SHOC1, SHQ1, SHROOM3, SLA2, SLC17A1, SLC17A3, SLC24A2, SLC27A6, SLC29A3, SLC2A9, SLC35E3, SLC38A1, SLC38A7, SLC39A11, SLC39A14, SLC7A1, SLC7A7, SLCO3A1, SLF1, SMAD3, SMG7, SNCAIP, SNTG2, SNX16, SORCS2, SPAG16, SPATA1, SPATA13, SPCS3, SPRED1, SRPK1, SSBP3, SSPN, STAC, STK4, STPG2, SUMF1, SVOP, SYNE1, SYNE3, SYNGR1, SYPL1, SYT2, TAFA4, TBC1D1, TEAD1, TENM2, THRB, THSD4, TMEM50B, TMTC1, TNS4, TPM4, TRANK1, TRAPPC10, TSPAN31, TTLL3, TVP23A, TXNDC16, UBXN11, UNC13C, UPB1, URB1, UTP23, VAX1, VIT, VPREB3, VPS8, VSTM1, WASHC5, WSCD1, XPNPEP1, ZBTB44, ZNF177, ZNF180, ZNF551, ZNF559, ZNF559-ZNF177, ZNF671, ZNF804B, ZNF827

Column: pone.0291311.s010.csv--gene_name_eQTL
Caption: (P = 8.09E-08; FDR = 0.0109; FPKM = 8.2) genes in duodenal biopsies, respectively (**S4 Table**)  Summary of eQTL analysis carried out on all genotyped SNPs.rs220179 was the only SNP also associated with stunting.(CSV)  Click here for additional data file
Genes (1125): A1CF, AADAT, AARS2, ABCA12, ABCB5, ABCC2, ABCD3, ABHD11, ABHD12, ACAN, ACOT2, ACOX3, ACP1, ACSF3, ACTR10, ADAMTS12, ADAMTS16, ADAMTS8, ADAMTSL1, ADCK2, ADCY9, ADIPOQ, AGK, AGPAT5, AGTR1, AHCYL1, AHNAK, AHSA1, AK7, AKIRIN1, AKTIP, ALDH1A2, ALDH1B1, ALDOC, ALG1, ALG10B, ALX3, AMIGO1, ANAPC10, ANKEF1, ANKRD9, ANXA2, AP3B1, APBB1IP, APBB2, APBB3, APIP, APLF, APOBEC2, APOL1, APRT, AQP1, ARF1, ARHGAP10, ARHGAP17, ARHGAP18, ARHGAP28, ARHGAP30, ARHGAP5, ARHGEF19, ARHGEF28, ARHGEF40, ARL10, ARPC4, ARPP19, ARRB1, ARSK, ASB7, ASB8, ASH1L, ASPHD2, ATF4, ATF6, ATF7IP, ATL1, ATMIN, ATN1, ATOSB, ATP6V1B1, ATP6V1E2, ATP9A, ATPAF1, ATRN, ATXN2L, AUH, AVL9, AXIN1, B3GALT4, B4GALT6, BAIAP2L2, BARX2, BAZ2B, BBIP1, BBS5, BBS9, BCAS1, BCAS2, BCL10, BCL2L15, BCL3, BDH2, BEND3, BET1, BFSP1, BHLHE40, BIVM, BLOC1S6, BNC2, BORA, BRD1, BRD9, BRSK1, BTBD10, BUB1B, BZW1, C11orf52, C14orf132, C16orf46, C16orf89, C16orf96, C1GALT1, C1QBP, C1QTNF4, C1orf162, C1orf198, C1orf216, C21orf91, C2orf68, C9orf72, CACNA2D1, CACNB4, CALM1, CAMK4, CAMKMT, CAMTA2, CAPRIN2, CAPS, CAPZA1, CASP10, CAT, CBS, CCDC82, CCDC88C, CCNG1, CCNT1, CCR10, CCR2, CD109, CD163L1, CD200, CD247, CD300C, CD300LF, CD302, CD70, CD83, CDC42BPB, CDC50A, CDC5L, CDCA3, CDH11, CDH26, CDH5, CDH6, CDK3, CDK5, CDKN1A, CDO1, CEBPG, CEBPZ, CEL, CEMP1, CENPF, CENPM, CENPU, CEP120, CEP55, CEP57, CEP95, CES4A, CFAP184, CFD, CFI, CFLAR, CHAC2, CHADL, CHCHD5, CHCHD6, CHGB, CHL1, CHLSN, CHMP5, CHPT1, CHRD, CHRNA7, CHTF18, CIITA, CILP2, CIRSR, CISD1, CKB, CLIP4, CMC2, CNDP2, CNN3, CNOT10, CNOT2, CNOT7, COA3, COBL, COCH, COL5A1, COL5A2, COL7A1, COL8A2, COLEC12, COMMD6, COPE, COPG2, COPS7A, COQ3, COQ6, CPEB4, CREB1, CREG1, CRELD2, CRIP2, CRIPT, CRISPLD2, CRY1, CRYBA4, CRYBB2, CRYBB3, CSNK2A1, CSPG4, CSRNP1, CSRNP3, CSTA, CTSB, CTSG, CTTN, CUEDC1, CYB561D2, CYB5R2, CYB5R3, CYP2E1, CYP2J2, CYP51A1, CYSLTR2, DAAM1, DAB1, DAB2IP, DAGLB, DAP, DAP3, DCAF13, DCAF16, DCAF8, DCST1, DCTD, DDI2, DDX10, DDX20, DDX46, DDX47, DEF6, DENND1C, DEXI, DGCR2, DGCR6L, DGCR8, DHFR, DIRAS1, DIS3L, DLG4, DMBT1, DMC1, DMTN, DNAJA3, DNAJA4, DNAJB14, DNAJC15, DNAJC22, DNAJC28, DNTTIP2, DOCK2, DOCK9, DOK5, DPEP2, DPH6, DUSP11, DYNLT4, E2F8, EBAG9, EBF1, EEIG2, EFCAB11, EFHD2, EFNA5, EFR3B, EGLN3, EHD1, EHD3, EIF2AK4, EIF2B5, EIF3I, EIF3J, EIF3L, EIF4E3, EIF4G1, EIF4G2, ELF1, ELFN1, ELL2, ELL3, ELOVL5, EMG1, EMP1, EMP3, EMX2, ENC1, ENOX1, ENTPD7, ENTREP1, ENY2, EPHB1, EPM2A, ERAP2, ERCC5, ERCC6L2, ERG, ERLEC1, ESF1, ETFA, EVA1A, EVC, EXOC1, EXT1, EYA2, F11, FADD, FAM110C, FAM110D, FAM124B, FAM162A, FAM167A, FAM169A, FAM171A1, FAM184B, FAM185A, FAM193A, FAM217B, FAM228B, FAM3C, FAM43A, FAM76B, FARP1, FARSA, FAT1, FBLN1, FBRS, FBXL4, FBXO25, FBXO43, FBXO45, FBXW2, FCER2, FCGR2A, FCRL6, FGFR2, FHIT, FICD, FIGNL1, FLI1, FMN2, FMNL2, FMO4, FNBP1L, FNDC3A, FOXA1, FRA10AC1, FRMD1, FSIP1, FUT4, FUZ, G2E3, GABARAP, GABARAPL1, GABPB2, GALNT11, GATA4, GCGR, GCM1, GCNT1, GCNT3, GEMIN4, GFOD2, GINS1, GJB2, GLCCI1, GLE1, GLT1D1, GLUD1, GMPS, GNAI2, GNAI3, GNAS, GNRH1, GON4L, GORASP1, GPA33, GPC1, GPC6, GPHN, GPM6A, GPR78, GPSM2, GRIA4, GSTM1, GTF2A1, GTF2A2, GTF2B, GTF2IRD1, GUCY1A2, GYS1, GZF1, HAUS5, HBEGF, HBP1, HDAC11, HDAC4, HECA, HECTD2, HELB, HERC3, HERC5, HEY2, HHAT, HIVEP1, HLA-DRB1, HMGA1, HMGXB4, HMMR, HPCAL1, HPGD, HRAS, HS3ST3B1, HSD17B7, HSPA6, HSPB9, HTATIP2, ICA1, IDI1, IFI27L2, IFT27, IFT88, IGF1, IGFN1, IGHMBP2, IKZF1, IKZF5, IL17A, IL23R, IL7R, IMMP2L, INCENP, ING3, INPPL1, INSIG1, IRAK4, ISM1, ISOC1, ISOC2, ITGA4, ITGA8, ITGB1BP1, ITGB4, ITGB5, ITGB8, ITIH5, ITSN1, IWS1, JAG2, JAM2, JAZF1, JMJD6, JPH3, KANSL1L, KANSL2, KBTBD2, KBTBD8, KCMF1, KCNB1, KCNB2, KCNE2, KCNG1, KCNG3, KCNJ11, KCNK4, KCNMB1, KDM4A, KIAA0319L, KIAA0930, KIDINS220, KIF16B, KIF1C, KIF21B, KIF2B, KIF6, KISS1, KLF5, KLHL11, KLHL14, KSR2, L3MBTL3, LANCL1, LARP7, LBX2, LCA5L, LCOR, LDHAL6B, LDLRAD4, LENG9, LGALS2, LGMN, LGR6, LIPA, LITAF, LMO7, LNPEP, LPAR1, LRP2BP, LRRC32, LRRC8E, LRRN3, LRRN4, LRRTM1, LSAMP, LSM4, LSM5, LYAR, MAGEF1, MAN2B2, MANEA, MAP10, MAP1S, MAP2K4, MAP2K7, MAP3K4, MAP3K5, MAP3K7, MAPDA, MAPKBP1, MAT2B, MBLAC2, MCFD2, MCMBP, MCPH1, MDN1, MDP1, ME2, MED1, MED19, MED4, MEGF9, MEIS3, MELK, MET, METTL4, MFSD6L, MICAL2, MICALL2, MIER2, MIF4GD, MIMS1, MIPEP, MITD1, MKI67, MLF1, MLYCD, MMEL1, MMP24, MOV10L1, MPC2, MPDZ, MPV17L, MRC1, MRFAP1, MRPL38, MRPL44, MRPL47, MRPS2, MRPS23, MRPS9, MS4A6A, MSANTD2, MSANTD4, MSL1, MT2A, MTDH, MTHFR, MTNAP1, MTURN, MUC12, MUC4, MUSTN1, MXRA8, MYEOV, MYOM2, N4BP2, NAA15, NAALADL2, NAE1, NAF1, NAGA, NALF1, NANS, NAV2, NBEA, NCKIPSD, NCOA2, NCOA3, NCOA5, NDUFA8, NDUFB3, NEFL, NEK6, NEURL2, NF1, NFIL3, NGLY1, NHEJ1, NHLRC1, NLRP4, NMNAT1, NOAZFP, NOD1, NOP9, NOS1, NOS1AP, NOTUM, NPAS2, NPEPL1, NPHP3, NPR3, NQO2, NRCAM, NREP, NRP1, NRP2, NRTN, NRXN3, NSMCE2, NSUN7, NTM, NUBP1, NUBPL, NUDT16L1, NUDT19, NUMB, NUP37, NUP54, NYAP2, OGDHL, OR1E2, OR4N2, ORC2, OSBPL11, OSBPL8, OSGEPL1, OSTC, OTOP2, OTUB2, OXER1, OXSM, OXT, OXTR, P2RY14, PAG1, PALLD, PAN3, PAPOLG, PAPPA, PAQR7, PARM1, PARS2, PARVG, PAXIP1, PBXIP1, PCGF2, PCM1, PCOLCE2, PDCD5, PDE10A, PDE11A, PDIA3, PDIA6, PEBP1, PECR, PELP1, PFKFB3, PFKP, PGBD4, PGBD5, PGR, PGS1, PHACTR1, PHB2, PHF11, PHF19, PHLDA2, PHRF1, PI16, PI4KA, PIGC, PIGF, PIGR, PIM1, PITPNC1, PITX1, PKD2L1, PKDCC, PKHD1, PLA2G15, PLA2G4C, PLCG1, PLCH2, PLEKHA1, PLEKHA6, PLIN2, PLLP, PLXDC2, PNPLA6, POLM, POLR3A, POLR3B, POU6F1, PPIL3, PPM1B, PPP1R12A, PPP2R2C, PREPL, PRKAG1, PRKAR2B, PRKCA, PRKCSH, PRKRA, PROX1, PRPF38B, PRRT3, PRSS3, PSMA2, PSMB10, PSMB3, PSMB7, PSMD1, PSMD12, PSMD6, PSME4, PSMF1, PTBP1, PTGES2, PTGFRN, PTK2, PTPN23, PTPN3, PTPRN, PTTG1IP, PUM2, PWWP2A, PXT1, PYROXD2, QDPR, QPRT, QRFPR, R3HDM4, RAB11FIP1, RAB2A, RAB37, RABGAP1L, RAD51C, RAMP2, RAN, RARB, RASSF2, RAVER1, RAVER2, RBAK, RBFOX1, RBM20, RBM45, RBM5, RBMXL1, RBPJ, RCAN1, RCOR2, RECQL5, RELN, RFC5, RFT1, RFX3, RFXANK, RGP1, RHOB, RHOH, RHPN2, RIF1, RIOK1, RIOK2, RIPK4, RITA1, RMND1, RNASE1, RNF130, RNF181, RNF186, RNF215, RNF4, RNLS, ROBO2, RPA3, RPL14, RPL22, RPL7A, RPP30, RPP40, RPS11, RPS12, RPS18, RPS21, RPS24, RPS6, RPS6KL1, RPS8, RPS9, RPUSD4, RRP36, RRP7A, RSAD2, RSPO2, RSRC1, RTN4, RTP4, RTTN, RUVBL2, RYR2, S100P, SACM1L, SAMD14, SAMD4A, SAR1B, SARM1, SBK1, SC5D, SCCPDH, SCGN, SCIN, SCPEP1, SCYL3, SDC1, SDK1, SDR42E1, SEC13, SEC24A, SEMA5A, SENP6, SERF2, SERPINA1, SERPINC1, SERPING1, SERPINI1, SESTD1, SEZ6L, SH2B1, SH2D5, SH3BP2, SH3PXD2B, SH3TC1, SHANK2, SHB, SHF, SHPK, SHQ1, SHROOM3, SIRPB2, SKP2, SLAMF8, SLC16A12, SLC16A8, SLC1A1, SLC22A13, SLC23A1, SLC25A18, SLC25A24, SLC25A26, SLC25A38, SLC29A3, SLC2A1, SLC2A10, SLC2A13, SLC39A6, SLC39A8, SLC40A1, SLC47A1, SLC6A1, SLC6A2, SLC7A10, SMAD5, SMAD9, SMAP2, SMARCA5, SMARCC1, SMIM5, SMOX, SMURF2, SNPH, SNRNP48, SNRPA1, SNRPC, SNRPN, SNX10, SNX19, SNX2, SNX22, SNX25, SOCS5, SOX17, SOX2, SOX6, SOX7, SP5, SPAG1, SPAG8, SPATA13, SPCS1, SPINK2, SPNS2, SPTLC3, SRD5A3, SRGAP2, SRP14, SRP68, SRRD, SSR1, ST14, ST3GAL5, ST8SIA4, STARD3, STIM2, STK32B, STK39, STON2, STRAP, STX18, STXBP6, SUMF1, SUMO1, SUN1, SUOX, SYCP3, SYNE4, SYNGR2, SYPL2, SYT8, TACR1, TACR2, TAF1A, TAF4B, TAGLN2, TAMM41, TAX1BP3, TBC1D12, TBC1D9B, TBXAS1, TCF12, TCF21, TCF3, TCF7L1, TCP1, TCP11L2, TDG, TDRD9, TEX264, TFAM, TFAP2A, TFF2, TGFBR2, TGFBR3, TGM2, TGOLN2, THRA, THRB, THUMPD3, TIAL1, TIMM8B, TINCR, TM4SF18, TMEM106B, TMEM120A, TMEM144, TMEM178B, TMEM184A, TMEM200A, TMEM208, TMEM209, TMEM235, TMEM242, TMEM38B, TMEM41A, TMEM52, TMEM63C, TMEM82, TMEM9, TMPRSS6, TNFAIP1, TNIP3, TNNT2, TOB2, TOMM5, TOP2B, TPCN1, TPD52L1, TPRG1L, TPST2, TRABD, TRAP1, TRAPPC11, TRAPPC2L, TRIM14, TRIM34, TRIM6, TRIM67, TROAP, TRPM5, TRPV1, TRUB2, TSKU, TSNARE1, TSPAN3, TSPAN9, TTC23, TTPA, TTYH3, TUSC2, TWIST2, TXNDC5, UBA3, UBE2Q2, UBE2QL1, UEVLD, UFL1, UGT1A1, UNC13C, UNC93A, UNG, UPP1, UQCC2, UQCC4, USB1, USP19, USP25, USP43, USP44, UST, VANGL2, VASH2, VCAM1, VCPKMT, VIPAS39, VNN1, VPS13A, VPS26B, VPS54, VPS9D1, VRK3, WARS2, WDFY1, WDR20, WDR36, WDR37, WDR41, WDR72, WFS1, WNT10B, WNT16, WNT3, WRAP73, WWC1, XPO1, XPO6, XRCC2, YBX1, YBX2, YBX3, YTHDC2, ZBED3, ZBTB20, ZBTB47, ZC3HAV1, ZCCHC3, ZDHHC17, ZDHHC7, ZFP90, ZFPM1, ZHX2, ZNF12, ZNF121, ZNF189, ZNF217, ZNF284, ZNF300, ZNF302, ZNF317, ZNF367, ZNF536, ZNF558, ZNF564, ZNF587, ZNF614, ZNF710, ZNF777, ZNF836, ZRANB3, ZSWIM5, ZZEF1
